Paper: PMC11404804
Gene lists read by software from the paper's tables and supplementary files (Rummagene). Names were converted to human gene symbols, whatever the organism studied; row order is not kept.

Column: pone.0310306.s014.pdf-1-E6
Genes (11): CLIC1, CD80, ATP5PF, F7, NDUFA2, MSH5, SEMA4D, F8, HMX1, UBA7, C7
